Source: Rummagene, which extracts columns of genes from supplementary tables. Genes are given as human symbols even where the study used another organism, and not in the table's order.

Genes (1692): AASS, ABCB10, ABHD14A, ABRAXAS1, ACAD11, ACER3, ACKR3, ACSL1, ACSL3, ACTC1, ACTG2, ACTN3, ACY1, ACYP2, ADA2, ADAMTS1, ADAMTS12, ADAMTS17, ADAMTS3, ADAMTS6, ADAT2, ADCK2, ADCY1, ADCYAP1R1, ADD2, ADGRB3, ADGRE2, ADGRG6, ADGRL4, ADGRV1, ADM, ADNP, ADPRH, ADPRM, ADRA2A, ADRB2, AEBP2, AFAP1, AGA, AGBL2, AGO4, AHI1, AHR, AIG1, AIMP1, AJAP1, AJUBA, AK9, AKAP1, AKAP9, AKR1C2, AKR1C3, ALCAM, ALDH1A2, ALDH1B1, ALDH1L2, ALG13, AMIGO2, AMOTL1, ANAPC16, ANGPT1, ANKEF1, ANKRD1, ANO3, ANXA11, ANXA2, ANXA5, ANXA6, AOX1, AP1M2, AP1S2, AP4S1, APBA2, APOBEC3G, APOM, ARAP2, ARB2A, ARFGEF3, ARHGAP15, ARHGAP18, ARHGAP22, ARHGAP24, ARHGAP28, ARHGAP29, ARHGAP5, ARHGAP6, ARHGEF9, ARID2, ARID5B, ARK2N, ARMC8, ARMH4, ARNT2, ARPC1B, ARRB1, ARSL, ASAP1, ASB9, ASS1, ASTN2, ASXL3, ATAD5, ATAT1, ATG4A, ATL3, ATP10D, ATP1A2, ATP2C2, ATP6V0A2, ATP6V0D2, ATP6V0E2, ATP8B1, ATP8B3, ATRNL1, ATXN1, ATXN3, AUTS2, AVEN, AZI2, B2M, B3GNT5, B3GNT7, BACC1, BACE2, BACH2, BAG2, BAG3, BAMBI, BAZ1A, BAZ2B, BBIP1, BBS2, BBS4, BBS9, BCHE, BCL11B, BCLAF1, BCOR, BDP1, BEND4, BEST4, BEX1, BEX5, BHMT, BKGD, BMAL1, BMP5, BMP7, BMPER, BMPR1B, BNIP3, BOC, BPNT2, BPTF, BRAF, BRI3BP, BRPF3, BRWD1, BTG1, BTN3A2, BUB1, C10orf88, C11orf87, C12orf56, C12orf76, C17orf100, C1orf53, C2CD2, C2orf68, C3orf52, C6orf141, C8orf34, CA11, CA14, CA8, CACNA1B, CACYBP, CADM1, CADM4, CALB1, CALB2, CALCB, CALD1, CALM1, CAMK2N1, CAMSAP1, CAP2, CAPRIN1, CAPS2, CARD8, CASD1, CASP6, CASP8, CAST, CAV1, CAV2, CBLB, CBR1, CBX5, CC2D2A, CCAR1, CCBE1, CCDC136, CCDC172, CCDC177, CCDC3, CCDC68, CCDC88C, CCL2, CCL26, CCN2, CCNE1, CCNG2, CCPG1, CD302, CD47, CD9, CDC42EP5, CDC50B, CDH1, CDH11, CDH18, CDH23, CDH3, CDH7, CDH8, CDK19, CDK6, CDKL3, CDON, CDS1, CDS2, CELF4, CENPV, CEP126, CEP135, CEP15, CEP68, CEP70, CERS6, CFAP263, CFAP300, CFAP91, CFAP95, CFAP97, CFD, CGN, CGNL1, CHAC2, CHCHD4, CHD2, CHRM3, CHRNA3, CHST11, CHST15, CHST2, CHST9, CHSY1, CHSY3, CIMAP3, CKAP2, CLDN10, CLDN11, CLDN23, CLDN4, CLEC11A, CLIC6, CLIP1, CLN5, CLN8, CLP1, CLTRN, CLYBL, CMTM5, CMTM7, CMTM8, CNKSR2, CNKSR3, CNMD, CNNM4, CNOT3, CNOT4, CNRIP1, CNTN1, CNTN2, CNTNAP3, CNTRL, COA1, COL11A1, COL14A1, COL1A2, COL21A1, COL23A1, COL5A1, COL5A2, COL6A1, COL6A3, COLEC12, COMMD3, COMMD8, COMTD1, CORO1C, CORO2A, CPE, CPNE4, CPNE8, CPSF6, CPVL, CR1L, CR2, CRABP1, CREG1, CRIP1, CRISPLD1, CRYBA1, CRYBA4, CSGALNACT1, CSTF2T, CTBP2, CTHRC1, CTNNB1, CTNND2, CTPS2, CTSB, CTSC, CTSH, CTSO, CTSV, CTSZ, CUL3, CUZD1, CXCL12, CXCL5, CXCL6, CXCR4, CYB561, CYB5A, CYB5R2, CYBRD1, CYFIP1, CYP1B1, CYP26A1, CYRIA, CYTH1, CYTL1, DAB1, DACH1, DACH2, DACT1, DAPK1, DAZL, DCAF12L1, DCAF4, DCAF8, DCC, DCLK1, DCUN1D4, DDX17, DDX25, DDX60, DENND11, DENND4A, DEPDC7, DEPTOR, DFFA, DGKI, DHCR24, DHRS2, DHRS3, DHRS7, DISC1, DKK3, DLC1, DLG1, DLGAP1, DLK1, DLX6, DNAJB9, DNAJC1, DNAJC3, DNALI1, DNER, DNM3, DNPH1, DOCK11, DOCK2, DOCK9, DOK5, DPCD, DPP10, DPPA2, DPYD, DPYSL3, DRAM2, DRC11, DSEL, DSP, DSTYK, DTNA, DUSP10, DUSP23, DUSP28, DUSP4, DUSP5, DYNC1I1, DYNC1LI1, DZANK1, ECPAS, EDN1, EDNRA, EDNRB, EEF1A1, EEF2K, EFEMP1, EFHD1, EFNA1, EFNB2, EFR3B, EFS, EGLN3, EGR1, EGR2, EGR3, EHD2, EIF5, ELAVL3, ELF1, ELF3, ELK3, ELMOD1, ELOVL2, ELOVL6, ELP4, ELP5, EML1, EML6, EMP2, EMX2, ENAH, ENO1, ENTPD4, EOGT, EOLA1, EPAS1, EPB41L3, EPB41L4A, EPB41L4B, EPB41L5, EPC1, EPHA3, EPHA4, EPHA7, EPHB1, EPHX3, EPN3, EPPK1, EPSTI1, ERBB3, ERO1A, ERP27, ERVH48-1, ESRRG, ESYT2, ETFDH, ETS1, ETV5, EXD3, EXOC6B, EXOC7, EXPH5, EXT1, EYA1, F11R, F2RL1, F3, F8, FABP5, FABP7, FAH, FAM124A, FAM13C, FAM162B, FAM169A, FAM184A, FAM199X, FAM217B, FAM219A, FAM241A, FAM3C, FAXDC2, FBLN1, FBN1, FBP1, FBXL13, FBXL16, FBXL18, FBXL2, FBXO11, FBXO2, FER, FERMT1, FEZ1, FGD4, FGF18, FGF8, FGF9, FGFBP3, FGFR3, FH, FHOD3, FILIP1, FKBP1A, FKBP4, FKBP9, FLRT2, FLRT3, FLT1, FLVCR2, FMO4, FN1, FNBP4, FNDC1, FNDC3A, FOXC1, FOXD3, FOXG1, FOXP1, FREM1, FRMD4A, FRS2, FRY, FSCN1, FUBP1, FUT4, FXYD3, FYN, FYTTD1, FZD10, FZD2, FZD5, G3BP1, GABPA, GABRB2, GABRB3, GABRG2, GAD1, GADD45B, GALC, GALE, GALNT12, GALNT3, GAP43, GARIN1B, GARNL3, GAS1, GATA2, GATA3, GATAD2B, GBX2, GCAT, GCH1, GCNT1, GDAP1, GDAP1L1, GDPD2, GFOD1, GHR, GIT2, GJA3, GLB1L3, GLCCI1, GLI3, GLIS3, GLMN, GLMP, GLRX2, GLS, GNAS, GNG11, GNG2, GOSR2, GPALPP1, GPC2, GPC3, GPC4, GPC6, GPD1L, GPM6A, GPR137B, GPR155, GPR160, GPR37, GPR85, GPSM2, GPX7, GRAMD1C, GRB14, GREM1, GRHL1, GRHL2, GRHL3, GRIA4, GRIN2A, GRK5, GSN, GSTM3, GSTP1, GTF2H5, GTF2IRD2, GUCA1A, GUCY1B1, GYG1, H1-3, H2AC6, H2AJ, H2BC12, H2BC5, HACD1, HAPLN1, HAS2, HAS3, HDAC1, HDAC8, HDHD2, HERC5, HERC6, HES2, HESX1, HEY2, HGF, HINT3, HK1, HLA-B, HLA-C, HLA-DQB1, HLA-F, HLA-G, HMCN1, HNRNPC, HNRNPR, HOPX, HPDL, HPGD, HPS1, HPS3, HPS4, HPSE2, HRK, HS3ST1, HS3ST3B1, HS6ST2, HSD17B14, HSPA12A, HSPA4L, HTR2C, HUNK, IAH1, ICAM3, ICE2, ID1, ID4, IDH3A, IER5L, IFI16, IFI30, IFIT5, IFITM3, IFT70A, IGDCC3, IGFBP5, IGFBP7, IGFBPL1, IL17RB, IL20RB, IL6, IMMP1L, IMP4, INF2, ING4, ING5, INO80D, INPP4B, INPP5D, INTS6, INTS7, INTU, IP6K3, IPO5, IRF2BP2, IRX5, ITGA9, ITGB8, ITIH5, ITM2A, ITM2C, ITPR1, ITPR2, ITPRIPL2, JAG1, JAKMIP2, JAZF1, JCAD, KANSL1L, KAT2B, KAT6A, KAT6B, KAT7, KATNBL1, KBTBD4, KCNG1, KCNG3, KCNMB4, KCTD1, KCTD12, KCTD15, KDM4C, KHDRBS3, KHNYN, KIAA0040, KIAA1958, KIF13A, KIF21B, KIF6, KIFAP3, KISS1R, KIT, KITLG, KIZ, KLF12, KLF5, KLHL28, KLHL29, KLHL4, KLKB1, KLRG2, KMT2A, KMT5B, KPNA5, KREMEN1, KRT18, KRT19, KRT8, KRTDAP, L1CAM, LACC1, LACTB, LAMA2, LAMP5, LARP6, LARP7, LAYN, LDB2, LDHA, LEMD1, LEPR, LGALS1, LGALS8, LHFPL6, LHX8, LIMCH1, LINGO2, LIPA, LIPT1, LMO2, LMO3, LNX1, LOC389831, LOXL2, LPAR3, LPAR6, LPIN1, LRCH1, LRIG1, LRP10, LRP12, LRP2, LRP4, LRRC3B, LRRC4, LRRC58, LRRC8B, LRRC8C, LRRN3, LTBP1, LUC7L, LUM, LYN, LYPD1, LYPD6, MAB21L2, MACC1, MAFB, MAGEB2, MAGEL2, MAGI2, MAL2, MALT1, MAML2, MAML3, MAN1A1, MAN1A2, MAN2A1, MANEAL, MAOA, MAP2, MAP2K6, MAP3K8, MAP7, MAPDA, MAPK13, MAPK8, MAST4, MATCAP2, MATN2, MB, MBNL2, MBNL3, MCAM, MCC, MCL1, MCOLN3, MDFIC, ME1, ME3, MED13L, MED14, MED17, MED6, MEDAG, MEF2C, MEGF10, MEIS2, MEOX1, MERTK, METRNL, MEX3A, MEX3B, MFGE8, MFSD6, MGARP, MGAT4A, MGST2, MICAL1, MICB, MID1, MIMS1, MIPEP, MKLN1, MLH3, MLKL, MLLT10, MLLT3, MN1, MNS1, MORC4, MOV10, MPC1, MPZL2, MRAP2, MRPL16, MRPL40, MRPS14, MRS2, MSI2, MSL1, MSL3, MSX1, MSX2, MTA3, MTARC1, MTF2, MTFP1, MTHFD1, MTHFD2L, MTMR3, MUC15, MUC19, MUC4, MUSTN1, MVB12B, MX2, MXD4, MXI1, MYC, MYCL, MYF5, MYLIP, MYO5C, NABP1, NANOG, NANP, NANS, NAT1, NAV1, NAV3, NBR1, NCAM1, NCOA3, NDFIP2, NDP, NDRG4, NDST4, NDUFV1, NECAB1, NEDD4L, NEFL, NEFM, NETO1, NFASC, NFATC4, NFE2L2, NFE2L3, NFIA, NFIB, NFYB, NGFR, NID1, NIN, NIPSNAP1, NIPSNAP2, NME1, NME4, NMI, NMNAT2, NMRK1, NNT, NOCT, NOVA1, NPFFR2, NPL, NPNT, NPTX2, NQO2, NR0B1, NR1D2, NR2F1, NR2F2, NR5A2, NRG1, NRG3, NRIP1, NRIP3, NRK, NRP2, NRXN1, NRXN3, NSD2, NSG1, NSMAF, NSUN7, NT5DC1, NT5E, NTF3, NTS, NUAK1, NUFIP2, NUP160, NUP62CL, NWD2, NXPH2, OAT, ODAD2, OLA1, OLFM3, OLFML2A, ONECUT2, ORM1, OSBPL10, OSBPL11, OSBPL1A, OSBPL3, OSTF1, OTUB1, OTX2, OVOL2, P2RX4, P3H2, PABPC4L, PABPC5, PAG1, PAK1, PAK3, PALM2AKAP2, PAPOLG, PAPPA, PAQR5, PARVA, PAX3, PAX6, PBLD, PBX1, PBX2, PCDH10, PCDH11Y, PCDH18, PCDH19, PCDH20, PCDH7, PCDH8, PCDH9, PCDHB10, PCIF1, PCK1, PCLO, PCM1, PCMTD1, PCNX1, PCOLCE, PCOLCE2, PCP4, PCP4L1, PCSK1, PCSK5, PDCD4, PDE10A, PDE4D, PDE4DIP, PDE8A, PDGFA, PDGFC, PDGFRA, PDGFRL, PDLIM1, PDLIM7, PDPN, PDS5A, PELO, PER2, PER3, PERP, PF4, PFKM, PFKP, PGAP1, PGAP4, PGCKA1, PGK1, PGM1, PGM2, PGM2L1, PHACTR2, PHC2, PHETA2, PHF10, PHF11, PHF20L1, PHLDA2, PHLDB2, PHTF2, PHYKPL, PIEZO1, PIEZO2, PIM1, PINK1, PIPOX, PITPNA, PITPNM3, PITX2, PKM, PKP2, PLA2G12A, PLA2G4A, PLA2R1, PLAC1, PLAG1, PLAGL1, PLAT, PLCB4, PLCE1, PLCL2, PLD1, PLEKHA2, PLEKHM3, PLOD2, PLP1, PLP2, PLPP2, PLPP3, PLPP5, PLPPR5, PLS1, PLSCR1, PLXNA2, PLXND1, PM20D2, PMP22, PNISR, POLE4, POLR3H, PON2, POSTN, POU3F1, PPA2, PPIB, PPIC, PPIF, PPL, PPM1A, PPP1R14C, PPP1R2, PPP1R9A, PPP2R2C, PPP2R5A, PPP4R2, PRADC1, PRAG1, PRDM1, PRIM2, PRKCA, PRKCB, PRKCH, PRKD3, PRNP, PROCA1, PROK2, PROM1, PRR14L, PRR16, PRRX1, PRSS12, PRSS23, PRSS8, PRTFDC1, PRTG, PRUNE2, PRXL2C, PSMD11, PSTK, PSTPIP2, PTBP2, PTGER3, PTGIS, PTHLH, PTK2, PTPN13, PTPRM, PTX3, PURG, PWWP2A, PWWP2B, PWWP3B, PXDC1, PXK, PYGL, QKI, QSER1, QTMAN, RAB15, RAB20, RAB22A, RAB29, RAB30, RAB31, RAB33A, RAB34, RAB40B, RAB40C, RAC2, RAD51B, RAD51C, RAD54B, RADX, RAP2C, RARB, RARRES2, RASA2, RASEF, RASGRF2, RASGRP2, RASL11B, RASL12, RASSF6, RBBP4, RBBP8, RBFOX1, RBM15, RBM24, RBM25, RBM38, RBM47, RBM8A, RBMS3, RBP1, RBP7, RCAN1, RCBTB2, RDH10, RDM1, REC8, REEP5, RELL1, RETREG1, RFESD, RFTN1, RFX3, RFX5, RFX7, RGCC, RGL1, RGMA, RGMB, RGS10, RGS16, RGS4, RGS5, RHBDL3, RHNO1, RHOBTB1, RHOF, RHOQ, RHOU, RIGI, RIMBP2, RIMS2, RIOX2, RIPK4, RIPOR2, RIT1, RNASE4, RNASET2, RND1, RND3, RNF128, RNF130, RNF144A, RNF157, RNF217, RNF43, ROR2, RORA, RORB, RPL31, RPL37, RPP25, RPRM, RPRML, RPS24, RPS27L, RREB1, RRP15, RSF1, RSPO2, RTKN2, RTN1, RUNDC3B, RUNX2, RYBP, S100A10, S100A11, S100A4, S100A6, S100PBP, S1PR3, SALL2, SALL3, SALL4, SAR1B, SASH1, SAT1, SAT2, SBF2, SC5D, SCAF4, SCAPER, SCCPDH, SCD5, SCG3, SCGB3A2, SCML1, SCN1A, SCN3A, SCN9A, SCUBE2, SDCCAG8, SDF2L1, SDHAF4, SEC14L1, SEC24D, SELENOI, SELENOP, SEMA3C, SEMA3E, SENP6, SEPSECS, SERPINB3, SERPINB9, SERPINF1, SERPINI1, SETD7, SFMBT2, SFN, SFRP1, SGCB, SGK1, SGK3, SGMS2, SGPP1, SH2B3, SH3BGR, SHB, SHISA2, SHROOM3, SHTN1, SIAH2, SIK1, SIPA1L1, SIPA1L2, SIX1, SIX3, SKAP2, SKIDA1, SKP2, SLC10A4, SLC10A7, SLC16A10, SLC16A3, SLC16A4, SLC16A7, SLC18A2, SLC19A3, SLC1A1, SLC1A3, SLC22A23, SLC23A2, SLC25A16, SLC25A24, SLC25A30, SLC25A33, SLC25A43, SLC27A6, SLC2A1, SLC2A10, SLC2A13, SLC2A3, SLC35D3, SLC35E2B, SLC35G2, SLC38A4, SLC38A6, SLC39A11, SLC39A14, SLC39A6, SLC39A8, SLC3A2, SLC40A1, SLC49A4, SLC4A11, SLC4A8, SLC6A6, SLC6A8, SLC7A11, SLC7A2, SLC7A5, SLC7A8, SLC9B2, SLCO1A2, SLCO4C1, SLFN12, SLFN13, SLFN5, SLIT1, SLIT2, SLITRK4, SLITRK5, SLITRK6, SMAD4, SMAD7, SMAGP, SMARCA2, SMOC1, SMPDL3A, SMPX, SMYD2, SNAI2, SNAP25, SNCA, SNRPE, SNRPN, SNTB1, SNX1, SNX13, SOCS1, SOCS6, SORBS2, SORCS1, SORD, SORL1, SOSTDC1, SOWAHC, SOX11, SOX2, SOX3, SOX9, SP140L, SPAG1, SPAG6, SPAG9, SPC25, SPIN3, SPINK1, SPINK2, SPIRE1, SPMIP8, SPOCK1, SPP1, SPRED2, SPRY2, SPTLC2, SPTSSB, SRPX, SRSF12, SSBP1, SSPN, SSTR2, ST7L, ST8SIA3, STAM2, STAMBPL1, STAT5B, STC1, STEAP1, STK17A, STK17B, STMN2, STOM, STON1, STOX1, STPG1, STS, STXBP5L, STYK1, SUCLG1, SUCLG2, SULT1A1, SULT1C2, SULT1C4, SUMF1, SUSD3, SUSD5, SVIL, SVIP, SYK, SYNCRIP, SYNE1, SYNGR1, SYNGR2, SYNJ2, SYNPR, SYT11, SYT17, SYTL4, TACC1, TACSTD2, TAF8, TAFA4, TAGLN, TAGLN2, TANC1, TAOK3, TAPBP, TASOR, TBC1D12, TBC1D4, TBC1D8, TBL1X, TBL1XR1, TC2N, TCAIM, TCEAL2, TCEAL7, TCERG1, TCF19, TCF7L2, TDP1, TDRD3, TDRP, TEAD2, TEF, TENM1, TENM2, TENT5A, TES, TESC, TEX15, TEX9, TFAP2A, TFAP2B, TFAP2C, TFEB, TFPI, TFPI2, TGFB2, TGFBI, TGFBR1, TGIF2, THAP2, THAP9, THBS1, THBS2, THEM6, THNSL1, THRB, THSD7A, THSD7B, TIAM1, TIFA, TIGD1, TIMP2, TIMP3, TINCR, TLE5, TLK1, TLL2, TLR3, TMCC1, TMCC3, TMEM106B, TMEM131L, TMEM132B, TMEM154, TMEM163, TMEM170B, TMEM178A, TMEM18, TMEM200B, TMEM205, TMEM254, TMEM255A, TMEM267, TMEM37, TMEM38B, TMEM54, TMEM64, TMEM74, TMEM88, TMOD2, TMPRSS11E, TMTC2, TNFRSF11B, TNFSF11, TNFSF9, TNIK, TNN, TOX, TOX3, TPD52L1, TPM1, TPR, TRAK2, TRAP1, TRAPPC11, TRERF1, TRIL, TRIM22, TRIM24, TRIM25, TRIM32, TRIM6, TRIM8, TRMT10A, TRMT11, TRMT9B, TRPC4, TRPM3, TRPM8, TRPS1, TSC22D1, TSEN15, TSLIG2, TSLIG3A, TSPAN7, TSPO, TSPYL5, TTC17, TTC29, TTC3, TTLL1, TUBB2A, TUBB2B, TVP23A, TWIST1, UBASH3B, UBE2W, UCHL3, UCHL5, UCP2, UGP2, UGT3A1, UGT8, UHRF1, UNC80, UNKL, UPF3A, URI1, USP15, USP2, USP28, USP3, USP44, USP47, USP49, USP6NL, USP9X, UTF1, VAMP1, VAMP5, VAMP8, VASH2, VCAM1, VGLL3, VIL1, VPS13A, VRTN, VSIG1, VWDE, WAC, WDFY1, WDFY3, WDR26, WDR47, WFDC2, WIF1, WLS, WNT8A, WRNIP1, WSB1, WWOX, XKRX, YAP1, YLPM1, YPEL1, ZBED3, ZBTB10, ZBTB20, ZBTB24, ZBTB26, ZC3H12B, ZC3HAV1, ZCCHC18, ZDBF2, ZDHHC14, ZDHHC15, ZEB1, ZEB2, ZFHX4, ZFP2, ZFP36L2, ZFR, ZFX, ZHX2, ZIC1, ZMAT1, ZMYM2, ZMYND11, ZNF148, ZNF177, ZNF219, ZNF226, ZNF239, ZNF280B, ZNF280C, ZNF287, ZNF292, ZNF33A, ZNF362, ZNF385B, ZNF385D, ZNF397, ZNF398, ZNF43, ZNF503, ZNF510, ZNF512, ZNF519, ZNF521, ZNF548, ZNF600, ZNF638, ZNF652, ZNF660, ZNF710, ZNF711, ZNF738, ZNF740, ZNF750, ZNF785, ZNF827, ZNF93, ZRANB3, ZSCAN26, ZSCAN31, ZSCAN9
Column: 204_2014_1279_MOESM3_ESM.xlsx-T4d_VPA-T4d
Caption: Supplementary material 3 (XLSX 1069 kb)

Genes (339): ABHD15, ADAMTS6, ADCK2, ADCY7, ADCY9, AK7, AMER2, ANG, ANKDD1A, AQP4, ARHGAP18, ARHGAP6, ARHGEF3, ARID5B, ATXN1, B3GAT2, BCL11A, BCL11B, BDNF, BEND4, BHMT, BRI3BP, BTN3A2, C14orf132, C14orf39, C3orf52, C3orf70, CA13, CAB39L, CACNA1G, CALCB, CAMTA1, CASZ1, CAV2, CCBE1, CCDC110, CCDC39, CCDC85A, CD9, CEBPB, CELF4, CEP126, CFAP43, CGNL1, CHL1, CHRNA3, CHST15, CHST9, CLDN10, CLDN11, CLDN23, CLIC6, CLMN, COL1A2, CORO2A, CPEB1, CTDSPL2, CTHRC1, CXCL6, CYP26B1, CYP39A1, CYRIA, CYS1, DCX, DDX17, DEPDC7, DGKE, DNAI4, DNAJC6, DOCK9, DTNA, DYNC2H1, EBF1, EGFR, EIF5, ELK3, ELL2, ELOVL2, ELOVL7, EMP1, ENPP5, EPB41L3, EPB41L4B, EPB41L5, EPHA3, EPHA7, EPOR, EPS8, ERBB3, ERBB4, ERLIN1, ESRRG, EXPH5, EYA4, F2RL1, FAM110C, FAM13C, FAM162B, FAM241A, FAM43A, FAM89A, FBXL16, FBXO28, FGD5, FMN2, FNDC3A, FOXC1, FOXO1, FRMD3, GABPB1, GABRA5, GABRB2, GALNT18, GCH1, GEM, GFPT2, GJA3, GLRX, GLYATL1, GPD1L, GPR157, GPR160, GPR37, GPR85, GRB14, GRIA3, GSAP, HNRNPH1, HSPA12A, HTR2C, IL11, IL1A, INSM1, IRX3, ITGA2, ITPR1, JAKMIP1, JAZF1, JCAD, JPH1, JPH4, KCNG1, KCNH5, KCNK1, KCTD12, KIT, KLF9, KLHL29, KLRG2, KREMEN1, L3MBTL3, LANCL2, LAYN, LBH, LIMCH1, LMNB1, LPAR3, LPCAT2, LPL, LRP11, LRRC4C, LURAP1L, LYN, MAN1A1, MAN1C1, MAP6, MAPT, MBP, MCC, MEF2C, MGARP, MGAT4A, MICB, MIER3, MLLT3, MRPL30, N4BP2L1, NABP1, NAV2, NEFH, NEFL, NETO1, NEXMIF, NFE2L3, NMNAT2, NMRK1, NMU, NPL, NPTX2, NPY1R, NPY5R, NR3C1, NR4A2, NRXN1, NUCKS1, ONECUT2, OPRK1, OSBPL10, OTULINL, P4HA2, PAG1, PAK5, PAQR5, PARM1, PCDH19, PCDH20, PCSK1, PDZRN3, PFKP, PHF20L1, PLA2G4A, PLA2R1, PLD1, PLEKHH2, PLOD2, PLPPR5, PLS1, PMP22, PNMA2, POLR3G, POPDC3, PPARGC1A, PPL, PPP1R14A, PPP1R1A, PPP2R2C, PRDM10, PRKCE, PROSER2, PROX1, PTGER3, PTGS1, RAB29, RAB31, RAB6B, RAD18, RAI2, RAP1GAP2, RASGEF1A, RC3H1, RFLNB, RGCC, RGS17, RHEBL1, RHOBTB3, RIMBP2, RIPPLY1, RIPPLY3, RIT1, RNASE4, RO60, RPRM, RRAGD, RTN1, RUNDC3B, RUNX2, S1PR5, SAMD13, SATB2, SCML1, SCN1A, SCYL2, SERPINB9, SERTAD4, SFMBT2, SHANK2, SHFL, SLC10A4, SLC16A10, SLC18A2, SLC18B1, SLC1A1, SLC25A12, SLC27A2, SLC27A6, SLC35G2, SLC4A11, SLC4A7, SLC6A15, SLC8A1, SLCO4A1, SLITRK4, SLITRK5, SMARCA2, SMURF2, SNAP91, SNCA, SORBS1, SORBS2, SOS2, SOSTDC1, SOX8, SPAG1, SRSF6, ST8SIA1, ST8SIA3, ST8SIA4, STEAP1, STEAP2, SUSD3, SYNJ2, SYNM, SYT13, SYTL4, TACC1, TAF9B, TBC1D30, TBC1D8B, TC2N, THRB, TLK1, TLR5, TMEFF2, TMEM100, TMEM255A, TMOD2, TNFSF11, TNIK, TOX, TOX2, TPD52L1, TRIM6, TRPM3, TRPM8, TRPS1, TRUB1, TSHZ1, TWF1, UBE2H, UBR1, UGGT2, UGT8, UNC5A, VRK2, WNT5A, YOD1, ZC3HAV1, ZFX, ZNF678
Column: 204_2014_1279_MOESM3_ESM.xlsx-LP_TSA-LP_late_pulse_of_6_h
Caption: Supplementary material 3 (XLSX 1069 kb)

Paper: PMC4067541 (part 3 of 4)
